Paper: PMC6346991
Source: Rummagene, which extracts columns of genes from supplementary tables. Genes are given as human symbols even where the study used another organism, and not in the table's order.

Column: peerj-07-6267-s007.xlsx-Sheet1-Unnamed_10
Caption: and GSF samples was presented by clustered heatmap and volcano plot (Figs. 2D, 2E, **Table S5**)  Differentially expressed mRNAs in OV samples vs GSF samples  Click here for additional data file
Genes (269): ABCB1, ABHD14B, ACTB, ADAMTS5, AHNAK, AKTIP, ALKBH8, ANKRD22, ANKRD6, ARHGAP24, ARHGAP39, ARHGEF12, ARHGEF40, ARRDC4, ASB8, ASCC1, ATP1B3, AXL, AZI2, BABAM1, BANF1, BAP1, BCL2L13, BFAR, BLTP2, BSG, BTF3L4, BUB3, C2CD5, CA12, CALM2, CARMIL1, CAST, CBFB, CCDC149, CCNE2, CCNY, CD40, CDC23, CDC6, CDCA7, CDH13, CDR2, CEBPD, CEP89, CERS2, CHAF1A, CKS1B, CLSTN1, CMC4, CNDP2, CNOT12, COL5A2, COPS7A, CPEB4, CRIPT, CTCF, CTDSP1, CXCL8, DAB2, DAG1, DDX21, DEF8, DEPDC7, DHX30, DHX34, DNAJC5, DNM2, DPAGT1, DPM2, DROSHA, DTL, DUSP14, DYRK1A, EEIG1, ERCC1, ETF1, FABP3, FAM13A, FAM180A, FAM193A, FAM229B, FAM89B, FLNC, FOSL2, FOXN3, FRS2, GABARAP, GALE, GANAB, GBE1, GCLM, GDF15, GJA1, GMNN, GNG11, GOLGA2, GPATCH4, GTF2I, GUK1, HAS2, HDHD3, HDHD5, HELLS, HGFAC, HIGD1A, HMGA1, HNRNPA1, HSPA14, HSPA8, IER5, IGF2BP2, IMPA1, INTS6, IRF2BP2, JCAD, KBTBD3, KIF20A, KLC1, KLF13, KRTCAP2, LATS2, LDB2, LPIN1, LRRC40, LSM10, LYRM2, MANBAL, MANF, MAP2, MARVELD1, MEIS2, MKI67, MMADHC, MRPL41, MRPL51, MSMO1, NABP2, NASP, NAXD, NBEAL1, NEURL4, NF1, NFAT5, NOP16, NUDT15, NUTF2, OGT, PCBP4, PDCD1, PDE7A, PELI1, PGAM5, PGS1, PHLDB2, PIDD1, PIK3R1, PLTP, PML, PMP22, PNRC1, POFUT1, POLR3G, PPP2R1B, PRELID2, PRKAB2, PRR5L, PSENEN, PTGR2, PTPN11, PTPN2, PTTG1, PUS3, PXN, QPCTL, RAB7A, RBM23, RBMS1, RCAN1, REEP4, RGL2, RGS3, RHBDD1, RHOBTB3, RIMKLB, RNF149, RPAIN, RPF2, RPS19BP1, RRS1, SCAMP3, SEC31A, SELENOS, SERP1, SFXN3, SGK1, SGO2, SH3BP2, SHC1, SIRPA, SLC25A22, SLC25A26, SLC25A46, SLC35F2, SLC41A2, SLC5A3, SLC6A9, SMG5, SMIM12, SNTB2, SNX5, SOCS2, SON, SPHK1, SPRN, SPRTN, SRPRB, SSBP2, SSR2, ST6GALNAC4, STAC, STAT1, STAT3, STEAP1, STX2, SUMO3, TAF6, TANK, TBC1D12, TBC1D16, TEX264, TGFB1I1, TLN2, TMEM170A, TMEM248, TMEM65, TMEM69, TMEM9, TNKS, TNRC6B, TOM1, TPST1, TRIP12, TRMT13, TRNT1, TUSC2, TXNIP, UBE2J1, UBL3, UNC45A, VASH2, VGLL3, VPS13B, VPS37B, WHR1, XBP1, XG, YAP1, YIF1A, ZC3H11A, ZC3H14, ZDHHC13, ZNF24, ZNF329, ZNF410, ZNF521, ZNF667, ZNF75D, ZNF830
